Paper: PMC11678480
Gene lists read by software from the paper's tables and supplementary files (Rummagene). Names were converted to human gene symbols, whatever the organism studied; row order is not kept.

Column: jof-10-00862.nxml-Table_5-Subfamily
Genes (9): CYP1A1, CYP1A2, CYP1B1, CYP2E1, CYP2R1, CYP2U1, CYP3A4, CYP4B1, CYP4F3
